Source: Rummagene, which extracts columns of genes from supplementary tables. Genes are given as human symbols even where the study used another organism, and not in the table's order.

Genes (8): CAPN1 CAT FBXO32 FOXO3 MYF6 MYOD1 NOS3 TRIM63
Column: v1.xml-Table_2-Gene_name

Genes (8): MSTN MYOG NFE2L2 NOS1 PGC SOD2 TFAM VEGFA
Column: v1.xml-Table_2-Gene_name_1

Paper: PMC8516698
